Paper: PMC10228520
Gene lists read by software from the paper's tables and supplementary files (Rummagene). Names were converted to human gene symbols, whatever the organism studied; row order is not kept.

Column: dmso-16-1525.nxml--Protein_Symbol
Caption: preterm and full-term neonates, with 21 upregulated proteins and 51 downregulated proteins (Figure 1A; **Table 2**)  Differentially Expressed Proteins in Serum from Umbilical Cord Blood of Full-Term Neonates Delivered by Healthy Women vs Preterm Neonates Delivered by Women with Gestational DiabetesC4ASAA1ADIPOQPRG2PLTPSFTPBFUCA2ARPC4TFALDOBFAPSERPINA6EXTL2AFPC2KRT10AMBPSERPINA4SERPIND1FGGSERPINA3SELLITIH2PGLYRP2EFEMP1PON1C1RLAFMITIH1HGFACMEGF8CD44CDH13PTPRGCOMPC1QCAPOC4-APOC2C1QAPTGDSGP1BASBSNA1BGF12PROCAPOA1KNG1APOA2IGLC3HBBFCGR3ACDH2PRDX1PPIBFKBP1APARK7BST1IGFBP2HPXFGL2TPM4GNASCOL11A2FLNAPPBPCCL14IGFBP1MYH9IGF1TPM3HBDICOSLG
Genes (69): A1BG, ADIPOQ, AFM, AFP, ALDOB, AMBP, APOA1, APOA2, ARPC4, BST1, C1QA, C1QC, C1RL, C2, C4A, CCL14, CD44, CDH13, CDH2, COL11A2, COMP, EFEMP1, EXTL2, F12, FAP, FCGR3A, FGG, FGL2, FKBP1A, FLNA, FUCA2, GNAS, GP1BA, HBB, HBD, HGFAC, HPX, ICOSLG, IGF1, IGFBP1, IGFBP2, ITIH1, ITIH2, KNG1, KRT10, MEGF8, MYH9, PARK7, PGLYRP2, PLTP, PON1, PPBP, PPIB, PRDX1, PRG2, PROC, PTGDS, PTPRG, SAA1, SBSN, SELL, SERPINA3, SERPINA4, SERPINA6, SERPIND1, SFTPB, TF, TPM3, TPM4
